Gene lists read by software from the paper's tables and supplementary files (Rummagene). Names were converted to human gene symbols, whatever the organism studied; row order is not kept.

Genes (6): CEACAM1, CEACAM5, LAMB3, LAMC2, MMP7, TNC
Column: v1.xml-Table_2-Genes

Paper: PMC6779041
